Paper: PMC3972178
Gene lists read by software from the paper's tables and supplementary files (Rummagene). Names were converted to human gene symbols, whatever the organism studied; row order is not kept.

Column: pone.0089839.s007.docx-0-Transcription_Regulator
Caption: affected genes with STAT6, SWI-SNF and FOXH1 being at the top of the list (**Table S3**)  List of transcription regulators showing a significant overlap with genes whose methylation is associated with aggression from IPA analysis (n = 448 genes). Transcription regulators differentially methylated between chronic and normal aggression are shown in bold. Significance threshold were p = 0.05.(DOCX)  Click here for additional data file
Genes (31): BRD8, CLOCK, CREB1, CREB5, ESR2, FOS, FOXC2, FOXH1, GLIS2, HNF1A, HOXA9, HTT, KCNIP3, LEF1, MED30, MEOX2, MYC, NFATC2, NKX2-8, NRF1, PGR, RCAN1, RORA, RORC, SOX3, SPI1, STAT3, STAT6, TBX6, TP53, ZNF217

Column: pone.0089839.s004.xlsx-Different_methylated_probes-gene_names
Caption: as FDR<0.05, 184 probes located within 60 gene promoters remained significantly associated with CPA (**Spreadsheet S1**)  List of the probes differentially methylated between the chronic physical aggression and the control groups. (XLSX)  Click here for additional data file
Genes (334): A1CF, ACOT2, ADAM7, ADAMTS14, ADAMTSL4, ADD1, ADGRF4, ADORA3, AFP, AGTPBP1, AGTR1, AHCYL2, AKAP11, ALDH1A2, ALDH1A3, ALS2, AMELY, ANGPT4, ANKRD50, ANKS4B, AP2A2, AQP9, ARHGAP24, ARHGEF12, ARID3A, ARL14EP, ARTN, ASB15, ASIC5, ASPH, ATF6, ATP2B2, AVPR1A, B3GALT1, BAZ2B, BICRAL, C11orf52, C17orf78, C2CD2, CALD1, CALU, CAPN6, CCNJ, CCSAP, CDC14B, CDC42SE2, CDK19, CDKL2, CHODL, CIITA, CLCN7, CLDN14, CLDN18, CLDN7, CLOCK, COX5B, COX6A1, COX7A2L, CREM, CRISP2, CRYBG3, CSHL1, CTBP2, CTNNA2, CYB561, DCAF4L2, DCN, DEDD, DEFB108B, DICER1, DLL1, DNAH17, DOT1L, DPP6, DRD1, DSE, DUSP18, DYNC1I2, EDC3, EHBP1, ENOX1, ENPP3, EPB41L4A, EPHA3, ERMN, ETV3, FAM107B, FCRL4, FETUB, FIBCD1, FPR3, FRA10AC1, FUBP3, FYN, GAB2, GADL1, GASK1B, GATD1, GBA3, GJD4, GLP2R, GNAI3, GNG11, GPR45, GPR84, GRHL1, GRM5, GSDME, GTF3C5, GTPBP2, H3C6, HBG1, HIBCH, HIPK2, HPS4, HRK, HS3ST4, HTN1, HTN3, HTR1D, ICA1, IFT140, IL1R1, IL1R2, IL1RN, IL20, IL31, IL33, INSM1, IRF4, ISG20, ISY1, ITGB6, ITIH4, JAML, JUNB, KBTBD7, KCNIP4, KCNJ1, KIAA0513, KLRC3, KMT5B, KRABD2, KRT31, KRTAP9-4, LAP3, LAYN, LCE4A, LDB2, LGSN, LIFR, LRP1, LRRFIP1, LTBP1, LTBP4, LYPD2, MAB21L4, MAP3K13, MAPK8, MBNL1, METTL17, MFF, MGP, MGST1, MIA2, MKNK2, MKRN3, MMAA, MMP14, MPP7, MS4A4A, MUC15, MYOM1, MYPN, NAT2, NBPF1, NEB, NEDD9, NEIL2, NEXN, NLRC4, NMNAT2, NOTUM, NPSR1, NRBP1, NRCAM, NRIP1, NUP210L, NUTF2, OBI1, OOSP2, OR10A3, OR10H4, OR10T2, OR11L1, OR13C8, OR13G1, OR1J2, OR1J4, OR2AG2, OR4D1, OR4K1, OR4K2, OR51I1, OR5B3, OR5P3, OR6C70, OR8J1, OR9G9, OTUD6A, PABIR1, PAIP1, PALMD, PAQR8, PARP15, PBOV1, PCBP1, PCDH8, PCDHA12, PCDHA13, PCDHA5, PCDHB2, PCDHB8, PCDHGA11, PCDHGA12, PCDHGA3, PCDHGB3, PDX1, PITPNM1, PITPNM2, PLCB4, PLCG1, POLE4, POPDC2, POU3F2, PPARG, PPARGC1A, PPIP5K2, PPP2R2D, PSG11, PSMF1, PTP4A1, PTPN3, RABAC1, RASA3, RCAN1, REG4, RELT, REV1, RGS6, RP1, RXFP3, SAA4, SCAMP3, SCN11A, SCN9A, SELE, SFT2D3, SIAH3, SLC10A5, SLC10A6, SLC12A9, SLC16A4, SLC25A53, SLC41A2, SLC5A8, SLC6A3, SLC9A3, SLFN11, SLITRK2, SLK, SMR3A, SNTG1, SORBS2, SP6, SPANXN1, SPANXN5, SPATA18, SPINK7, SRA1, ST6GAL1, ST8SIA1, STON2, STX2, SYN3, SYNE1, SYTL2, TAAR6, TAS2R38, TAS2R42, TBL3, TCF7L1, TEX47, TFAP2D, TFEC, TIAM1, TIPE1, TLR1, TMEM225, TMPRSS3, TNNI3K, TPO, TRHR, TRIM48, TRIM51, TTC14, TUT1, TXLNG, UBTD2, UCK2, UGT2B28, UIMC1, UNC5C, USP15, USP44, UTS2, VAV3, VDAC1, VGF, VSIG1, VWA8, XAGE5, ZBTB14, ZBTB16, ZBTB45, ZDHHC1, ZFYVE9, ZNF224, ZNF263, ZNF32, ZNF366, ZNF699, ZNF701, ZNF783
